Paper: PMC5045814
Source: Rummagene, which extracts columns of genes from supplementary tables. Genes are given as human symbols even where the study used another organism, and not in the table's order.

Column: v1.xml-Table_2-Gene
Genes (12): ABCA1 APOE ARMS2 C2 C3 CETP CFB CFH CFI COL8A1 LIPC TIMP3
